Paper: PMC64843
Gene lists read by software from the paper's tables and supplementary files (Rummagene). Names were converted to human gene symbols, whatever the organism studied; row order is not kept.

Column: AR-3-5-306.nxml--Unnamed_0
Caption: from monocytes or collected from the synovial fluid of patients with RA, strongly expressed CD**1**  Expression of surface antigen by TRAP-positive mononuclear cells generated by co-culture with RA-NLCAntigenCD1aCD1bCD2CD3CD4CD5CD11aCD11bCD11cCD13CD14CD15CD16CD19CD20CD34CD35CD45CD45RARA45ROCD51/61CD54CD68CD80CD83CD86HLA-A, -B, -CHLA-DR
Genes (15): CD2 CD83 ICAM1 FUT4 CD4 CD34 CD5 CR1 CD86 PTPRC CD14 CD80 CD19 CD68 ANPEP
